Paper: PMC3749730
Source: Rummagene, which extracts columns of genes from supplementary tables. Genes are given as human symbols even where the study used another organism, and not in the table's order.

Column: v1.xml-Table_1-Gene_Locus
Genes (9): HLA-C, IL12B, IL13, IL23A, IL23R, LCE3D, RNF114, TNFAIP3, TNIP1
